Paper: PMC9012447 (part 2 of 4)
Source: Rummagene, which extracts columns of genes from supplementary tables. Genes are given as human symbols even where the study used another organism, and not in the table's order.

Column: mmc5.xlsx-A_D1_Gene_Activity-gene_7
Genes (425): HAS3, DAW1, RAI14, CNGB1, PSD4, RDH14, GSG1, PHACTR2, PI4K2B, SLC7A6, PLA2G4E, ELF3, DNAJC5B, CFAP221, AOPEP, EPS8, ZNF444, MYO6, PBOV1, TBC1D14, CDR2, SLC2A13, ATP11B, MBP, CPM, SPIDR, UNC13B, ATP10B, RASEF, VEPH1, RASGRF1, RNF133, COL22A1, CD2AP, C7orf25, GPC5, FHIP1A, NEDD4L, MGST3, CAPN8, FGD3, LIPH, NHSL3, CACNA2D2, RABGAP1L, TFCP2L1, RFTN1, MBTPS1, SNX5, WDR11, VAPA, TJP2, PTP4A1, NEMP2, CCDC192, RASSF10, TENM4, PARM1, POR, TMC5, ACSM3, CCDC6, ZNF710, AKAP7, CD47, SEL1L3, SLCO4C1, MBIP, FRY, PDGFC, WWC1, GATA6, NOD1, CAPN2, RNF19A, SRI, PDLIM1, PLEKHA5, PEBP4, IL17REL, KIAA0753, RBPMS, LYPLAL1, RS1, C1GALT1, PDIK1L, CLDN18, RNF19B, CSF2, PDZRN4, YAP1, ABCC9, ABCD3, ZNF486, STK32A, DESI2, GSAP, CLIC6, TEAD1, SNX25, ALCAM, TMEM245, LAD1, SPAG9, MFSD2A, CYFIP2, HSD17B4, CRTAC1, SLC37A1, CEMIP2, P3H2, NCMAP, RAB27A, ATP11A, S100A11, MXD1, EFNB2, TANGO6, SPOPL, TPD52, CCR4, RAP1GAP, DUSP6, RASSF5, AFF1, TRIM2, DCC, TBC1D24, KLHDC8A, PSMA6, ZFAND1, DLG2, CLVS1, EHD4, LHCGR, ANKRD29, AGR2, MAP7, CXADR, HNMT, PFKFB2, PARD6B, DNM2, SNX30, MPP7, TPD52L1, GALNT2, PXMP4, ELAPOR1, FBXO34, NCOA7, ARMC9, UGT2B7, C3, SPRY1, CCDC57, GRIP1, PACSIN2, ARHGEF38, CD36, ITGB6, DGKG, HOPX, DEFB1, RREB1, ARHGEF18, OXR1, CTSC, XBP1, RAB36, ZPLD1, GPRC5C, VKORC1L1, PTPRM, EHF, PTPRF, CXCL17, LDAH, ELF1, TTC39B, MCCC1, NRP2, FAM184A, USP13, EDIL3, TRIM71, FAM174B, GALNT3, FGGY, PTPN3, CLDN4, RNF43, MYO5C, HPCAL1, SLC45A4, ANK3, POLR1A, HEBP1, PPP2R5A, TMPRSS2, GRHL2, CATSPERE, MICU2, CCL28, CCSER1, CD55, NOL4, SDC1, FDFT1, USP25, MLPH, CCDC88C, SH3RF1, SLC34A2, SLC68A1, RAB40C, SCTR, PUS10, TMC1, TMEM106B, MAN2A1, PPP2R5E, WDR33, USP3, ACSL5, ATP13A4, PRKAG2, NET1, MPZL2, TMEM116, VPS4A, UMODL1, BUB1, KRT19, ACADL, IRAG1, SLC19A3, KCNJ8, MERTK, ITPR1, ACOXL, ASPSCR1, CD9, ADGRV1, SLC1A2, HYAL4, PGCKA1, OSBPL3, IMPA2, PTK2B, CYB5A, NHSL1, TSPAN13, ITSN2, CDH1, ADCY7, HK1, DERA, CFAP299, FBXW8, CCL20, SLC38A10, FCAMR, BRI3, SUSD1, LPCAT1, BZW2, GUSB, RHOBTB2, FGD4, ESYT3, LGALS3, NINL, RGMA, KCNJ15, PPP2R2A, SCNN1A, E2F1, FREM2, KIAA1217, CHKA, AUTS2, SFTPA1, ADGRF1, FMN1, LDHB, SUSD6, LPIN2, SLC25A51, ABO, IGF2R, DNAJB9, MTHFD2L, DTNB, AK2, DCBLD2, MTRR, NFATC3, SLC6A6, ST3GAL6, CABLES1, MDGA2, OLFM3, STK39, MALL, FZD5, ESRP1, PNKD, PRKCH, ADCY9, SLC39A8, SIAE, ATP2C2, CFTR, SCNN1B, MYH9, VSIG2, TMEM164, EPB41L4B, LMO7, RIPK4, ELF5, AFDN, CYP3A43, C6, AP4S1, SCN1A, SLC4A4, ERN1, NIM1K, ERRFI1, RTN4, UGT2A3, ATP1A1, TMEM87A, TTLL5, ZNRF3, KLF5, SHISA2, HHLA2, AGR3, UXS1, RBM20, SEMA4B, GRAMD1A, CNTN4, ABCC4, RBM47, CTSB, TNFAIP8, PLAGL1, MAP3K13, SFTPB, BAIAP2L1, PANX1, PDHX, CAPN13, NDNF, CNPY1, PTP4A2, CHMP4B, PON3, PLEKHM3, C1orf116, B4GALT5, CA12, LRRK2, TMA16, FNIP2, NUP93, RAB11FIP2, MARK2, ZBTB38, ECHDC1, ATP10A, SLC7A8, SGMS2, SPPL3, MFHAS1, CADPS2, GPRC5A, SCEL, SPINK5, LRRC4C, SHH, CDK5RAP2, USP12, TBCD, CCNYL1, PPP1R14C, KRTCAP2, AHR, FILIP1, LGMN, ZDHHC3, CRACDL, SORBS1, ZNF385B, FLVCR2, MET, PRAG1, CCSER2, ETS2, CSMD1, CORIN, MICAL2, SERPINA1, SYTL3, TNFRSF21, SMARCA4, EFEMP1, PRORP, TRAF2, AGPAT3, HEATR5A, DGLUCY, ACSL1, SLC22A3, TMEM163, STEAP4, MGST1, WDR72, PLCH1, ARHGEF19, SLAIN1

Column: mmc5.xlsx-A_D1_Gene_Activity-gene_8
Genes (608): TFEC, WNK1, PHIP, SMARCA2, PTPRT, HOXB3, FBXW11, C17orf58, TLE4, SRC, FOXP2, THRA, L3MBTL3, ACVR1B, HNRNPA3, SF3B1, TBXAS1, ELOVL6, WAC, KLHL21, CCN2, TRIP12, CREB1, KDM3B, SSBP3, CPEB4, WWOX, ZNF644, TRA2B, TRIM33, MECOM, FRYL, YPEL5, SPAG9, HLF, ZBTB2, RAB2A, CADM2, EWSR1, REV3L, PAFAH1B1, NFIB, DAB1, ZEB2, PURA, CUL3, PSMA1, PTBP3, OGFRL1, PBRM1, GGNBP2, CFL2, TCF4, SKAP2, ZBTB4, TFAP4, CDKN1B, DHRS3, PCIF1, HFM1, NIPBL, PEX14, MFSD11, PIM1, POU2F1, PCM1, SLC43A2, PARP11, MYO18A, NME7, ACIN1, RANBP9, ELP4, HMG20A, FAF1, ZNF608, CCN1, NRXN1, DDX5, PCF11, NFAT5, CLPB, ELAVL2, CDH12, SOX4, DGKB, VPS13D, ZNF281, HOOK2, ATP13A3, CPEB3, FBLN5, ZBTB7B, TENM3, RORB, INO80, ZBTB16, FUBP1, OSBP, TRIT1, FOXP1, TSHZ3, AGBL4, LMO4, CNOT2, AUTS2, FIGN, KHDC4, KLHL29, TMEM260, SEMA3F, ESRRG, EIF4G1, MEF2A, UBE2H, STX8, RBL2, BCL11A, PBX3, ETV5, LRP1B, THRAP3, PTMS, HMGB2, BMAL1, NFYB, NF1, ATXN7, IP6K1, COPB1, CTDSP2, GRB14, XPO7, TRIB2, MAPKAP1, PDCD10, PHTF1, DNAH7, ELMO1, RORA, UBR5, OARD1, EFNA3, CIC, MBNL2, ZBTB20, BPTF, RARA, HIVEP2, RBM39, FCHO2, ARHGAP15, ATOSB, GCLM, CDIN1, ETF1, SNX14, KLF7, MAP3K3, VPS54, PHF12, HOXA3, DPH6, NR4A2, BLCAP, HNRNPH1, HIPK3, TLE3, MYH10, ALK, PHF20L1, MTERF1, CABCOCO1, ETV1, ZNF536, RFX3, GGCX, ARID5B, DYRK1A, UBR3, USF3, CTNND1, BCL6, SATB2, SFPQ, PPP2R3A, COP1, FZD1, MSL2, PARD6B, TOX3, FREM1, LPP, RNF111, BNC2, MED24, CDH8, LUC7L3, SLC14A2, ATP2A2, CBX4, NPTN, ERBB4, IRF2BPL, CCNL1, HDAC9, ARID2, IPO11, VMP1, MKLN1, MAF, VCP, TBCA, NSMCE2, UNC5D, RALGAPA1, MAP3K12, MDFIC2, SRSF10, ARB2A, PDS5A, SSBP2, CHD2, ZCCHC14, CHKA, CRK, PRDM10, CASZ1, TTC6, SRSF5, GSPT1, NPNT, CDK13, ANKRD28, PICALM, CNOT4, BTRC, ZNF703, RAPGEF2, RSBN1, TENT4B, ERI3, SMARCA5, UBE2K, GMDS, HNRNPD, ZNF827, BAZ2A, CHD9, CNTLN, NVL, XPO1, HIBADH, PTPRD, URI1, ROBO2, JMJD6, WDR26, VRK2, MAP7D1, NRP2, NUFIP2, MIPOL1, ZFHX4, RARB, BRD7, PHF21A, TNRC18, ATXN7L1, KDM2B, CSTPP1, CHD7, GBF1, BRD2, BRWD3, SPRED1, PDE7B, ZNF407, NRBP1, ELF5, MCTP1, TCF12, MSI2, IVNS1ABP, OAZ2, BCAR3, PRDM16, MAP1LC3A, MEF2C, SEM1, PPP1CB, GBA3, ZFHX3, SREK1, DIMT1, EFNA5, KDM6A, ACTN1, ZBTB10, CDK6, KDM2A, HMBOX1, ARRDC3, PER1, STT3B, XPC, BBX, SAMD4A, HNRNPL, YWHAE, ARFGEF1, SP3, ZZEF1, AP1G1, KDM7A, DUSP16, GLS, NTM, FOSB, LCOR, PEAK1, INTS6, FAM117A, DPF3, CAMTA1, WDTC1, ANKRD17, SPAG7, NBEA, FBXW7, VCL, PRPF8, CAMK2G, FOS, NLGN1, SATB1, BHLHE40, PKNOX2, LMO3, KLF6, ZBTB18, POGZ, PBX1, GPR3, MDFIC, PUM2, PAK2, UBE2D3, NPAS3, SPOP, HBP1, METRNL, GPC6, CITED2, C5orf47, ZNF423, PCDH9, BTAF1, TSC22D1, MVB12B, LCORL, RIC8B, FBXO11, EED, CNNM2, TEF, NR4A3, RPIA, GPHN, NRG2, HNRNPM, CYRIA, SRSF1, DIAPH1, NFYC, SOX5, MBIP, CREBBP, SMYD2, CACNA2D1, APBB2, LUC7L2, MANBAL, EGR1, CREB5, FAM53B, CTDSPL2, CLTC, PCDH17, SOX6, CADM1, FOXN3, EPHA3, ADAMTS6, BAHCC1, ZFAND5, ZFYVE9, HDAC7, ATF7IP, NR1D1, HMGN5, ZC3H6, PLAG1, BAZ1A, JMJD1C, SRF, ERCC6L2, SUFU, SPRY2, BACH2, IGF1R, FLRT3, ERBB3, EHBP1, PCCA, VPS13B, MNT, AKT3, PPARGC1A, ANAPC5, BAZ2B, YWHAZ, ZIC4, SRSF3, FAM8A1, FKBP5, EGR2, DHX15, TLE1, NFE2L1, ANKFN1, GSK3B, UBE2G1, JUN, TPRG1, SMAD3, KLF13, ATP6V1C1, USP9X, DACH1, RAPGEFL1, TANC2, CXXC5, USP34, CNOT1, DCDC1, CTIF, PRKD1, RNF220, EPC1, TARBP2, GPBP1L1, PARD3B, PPP1R12A, SIN3A, CSNK1A1, AMOTL2, TUT4, HECTD2, BCL9, C14orf119, HEXIM1, MTA2, ZNF521, JARID2, CPEB2, KANSL1, ATXN2, UBR4, CADPS, PPARG, KMT2E, CTCF, QTMAN, LRBA, TNPO1, CHD3, HNRNPF, ZNRF3, AKAP6, NFIX, LRPPRC, FOXD1, EFNA1, RXRA, CDC7, ING3, TGFBR3, GPC3, RBMS1, ZFAND6, EIF4A2, BIRC6, CHD4, RUNX1T1, AFG1L, KLF9, MLLT10, YWHAQ, ZFR, KLF5, UBE2D2, IRF2, ATP5MC3, EMSY, EIF5, NRXN3, EIF4G2, CEP112, GPD2, ZFP36L2, TSC22D3, SMG6, H2BC11, CHTOP, PIGV, IFIT3, PTPA, CAMKMT, MGA, SYNGAP1, IRF2BP2, MAML3, SAP130, NTNG1, C6orf62, ACACA, PIPOX, TOP2B, H2AC25, KDM6B, HNRNPU, EP300, RSRC1, SPRED2, RHOQ, HES1, MID1, TENM2, SMAD7, ELF2, GOLPH3L, DPYD, GREB1L, LSAMP, ZNF219, HDLBP, PTPN12, SUGCT, EBF2, RUNX2, SPOCK2, HOXA5, AHDC1, DUSP6, RYBP, MEIS2, NLK, RALGAPA2, PPP1R10, SMAD6, DNAJC1, TRIM8, ZMIZ1, POGK, AMD1, ARID1A, RALGAPB, FGFR2, DNAJC7, EXOC4, TNRC6A, PPP1R9B, RUNX1, NFIA, AZIN1, ARID4B, NR2F2, PCBP2, ARHGAP23, GPN2, KIF13A, ASCC3, ROCK1, ACVR2A, RC3H2, DUSP7, CREBZF, CASC3, ANKHD1, PITPNA, RBM5, KIAA0319L, ADGRB3, FOSL2, ARHGEF12, TRIB1, TBC1D5, RPGRIP1L, MYOF, MARK3, TOB1, DIAPH3, SOCS3, POU6F2, ATP2B1, PAPPA, H3-3B

Column: mmc5.xlsx-A_D1_Gene_Activity-gene_9
Genes (688): CELF4, SLC47A1, HTRA3, BRD4, HEG1, CLMP, BBS9, MTHFD1L, LIMS1, COL21A1, AFAP1, TRANK1, TNFSF4, HELZ, CCDC42, ROR2, DENND2A, TXLNB, MYLK, TMEM135, FHIT, CD82, NUAK1, AREL1, CD14, MAST2, GNA12, CASS4, CD44, TNS3, SLC14A2, MYRFL, HDAC4, NRCAM, EPHX1, ADH1B, CAB39L, PLCZ1, NEB, C1orf198, PDGFRA, FOXQ1, C20orf202, ACACB, PGM5, DCHS2, BMPER, SPIN1, RUFY1, SIRAL2, ARMC2, SRGAP1, APH1B, INTU, ADAMTS12, ANKRD44, FLI1, PLEKHA2, FAT3, ADAM9, COL14A1, UVRAG, PAG1, GASK1A, MIPEP, PRKAG2, MAP3K14, CCDC102B, C1QTNF7, FBXL7, PRSS12, BMP6, FMOD, SSH1, THOC1, AKAP6, PRR16, PLCB4, AEBP2, RNF122, RORA, ARHGEF37, EXOC2, KIF21B, RSPO3, ENPEP, CNBD1, COPS8, ARHGAP24, TRMT11, PLXNA2, SLC1A3, CACNA2D1, LARS2, PDLIM3, NHLRC3, SLC8A1, FBLN1, AGTR1, BCL11B, LRRC17, PRR5, LAMA4, C4orf54, KCND2, UBASH3B, ADAMTS16, LARP6, COMMD1, RND3, FRMD4A, LSAMP, FAM184A, TWSG1, PALLD, SNCA, ARHGAP6, AKAP12, LDLRAD3, ABLIM2, RGS3, HSD11B1, TSPYL6, BCL2, KSR1, EPYC, SLC2A5, ANKRD55, ACTBL2, SLC18A1, GNAI1, KITLG, SORL1, ENAH, AFF3, RARB, BICC1, TMEM237, ST3GAL1, PDZRN3, SPHK1, LUM, PLEKHO2, ZCCHC24, OPTN, CHSY3, TNIK, ADAMTS2, HIVEP3, THADA, ZFAT, NKAIN2, COTL1, LGI2, SEC24D, CD226, ADARB1, SAMD3, CTDSPL, DST, LAMB3, ANTXR2, STK10, TPST1, PSD3, BCAS3, SEPTIN11, BMP5, CHST15, NOD1, AOC1, B3GLCT, FAT4, CORIN, RASGEF1B, CYGB, VCAN, SLC22A23, FOXO3, EPHA1, SORBS2, ITGA1, ARHGAP15, SLC44A1, C11orf96, TTC7B, IGFBP5, HSPA1A, WDR27, B4GALT6, CEP41, LRFN5, LRRC20, MOGAT1, C1orf21, HSD17B2, TULP4, MYH10, BDKRB1, TEKT3, COLEC12, GLI2, ADRA1A, SMARCA2, PARD3, TMEM100, ENPP2, TRAF3IP2, MAP1LC3C, DOK6, ADO, SGPP2, DLC1, ITGA8, CBLB, ELMO1, OSTF1, PNMA8A, PCNX2, MAD2L1, MTUS2, TRAPPC9, PCSK2, TACC1, AKNAD1, RBM43, TIAM1, GFOD1, RANBP3L, NEIL3, SCARA5, ELN, DKK3, LAMB4, ENOX1, CDRT4, THBS1, SUB1, EFCC1, CLUL1, POLA2, RALGPS1, CRYGN, CRADD, DSE, TRIM47, FAM171A1, S1PR3, MAP4K4, GAS7, LTBP1, GYG1, AXIN2, FAM163B, BNC2, EPB41L3, PCSK5, APBB3, FHL2, PRKG1, KCNE4, ANXA6, IL16, ZNF300, CORO1C, NNT, CTTNBP2, AUH, DPP10, CA1, JARID2, MTSS1, WWOX, FGGY, PDE3A, GJA5, SIPA1L2, OLFML3, TBX3, SPATA31D1, SDK2, PDE4D, KIF25, NKD1, SPC24, CCDC80, CDH23, PRELP, NID1, SRGAP3, COL5A2, LAMB1, RHEB, SFMBT2, KCNS2, LCLAT1, PRR5L, PCBP3, PRTFDC1, MTREX, KCTD12, FBN1, GUCY1B1, TNFRSF19, CLEC16A, FGFR4, SPSB4, COL6A5, AKIRIN2, DDR2, ERCC6L2, GPR88, DAAM1, UGT2B4, PREX2, ALLC, LBH, PCDH15, FRMD3, JAKMIP2, CDK14, KIAA0040, PDGFRB, MGST2, RASL12, LDB2, PMP22, FANCC, CACNA1D, RHBDD1, PHEX, ADH6, EPB41L2, CORO2B, PAPPA, PALM2AKAP2, PKP4, HSPA1B, DISP1, ARSB, DYNC1I1, IL15RA, ADAMTS8, FBP2, PLPP1, PLPPR4, COL6A1, THRB, RACGAP1, SARDH, RASA3, RNF217, ANXA5, CFAP92, SLC25A12, ALDH1A3, PID1, DPYS, ASAP1, HLX, TNIP1, SYNPO2, FN1, LITAF, NRP1, SPON1, AOC3, RSPO2, CEP350, RPRD1B, ATP6V1E2, KCNK3, SLIT3, IFT43, RBPJ, FHL1, CCDC69, FZD1, CRTC3, ZFP92, ITIH5, AIG1, CDC14B, RIN3, KCNMB2, VEGFC, MAF, FAM20A, NEK7, CFAP61, SVEP1, CPXM2, RYR2, ADGRD1, CSGALNACT1, ZHX2, PLB1, FRS2, SLC16A9, SULT1B1, SLC1A5, SMPDL3A, ACOXL, BACH2, IGSF10, DPYSL3, PFKFB3, MED13L, CASQ2, SH3D19, NAV1, ATP8B4, PHGDH, EOGT, ADAM22, S1PR2, CRIM1, SLC12A7, SHISA2, ABL2, COL18A1, EMILIN2, ADAM12, ST8SIA1, CELF2, MEIS1, CPA5, RHOJ, LYPD6B, UNC5C, MYT1L, ABLIM3, MFAP4, MALRD1, ANKS1B, ARHGAP28, ZDHHC14, GRIK4, FAM13C, TTC28, SAMD5, HMCN1, PLEKHH2, TBX5, ADAMTS17, EVL, PDE4B, ADAMTS15, CAPZB, ICAM4, KLHL41, INHBB, MAMDC2, MINDY3, UST, SDK1, SCN7A, HMGCLL1, RYR3, ATP8A2, EXOC3L4, MOB3B, ATP6V1B2, C7, C6, LTBP2, COL6A3, ELL, SH3BP4, MLF2, USP47, DOCK2, MMD, GARNL3, TRABD2B, TBC1D2B, NTM, PPP1R21, IL2RA, LPL, IGF1R, CFAP74, SLFN11, PPFIA4, VWA5B1, ZNF385D, CACHD1, TRPC6, PARP16, FOXF2, PRDM6, ITPR2, ESR1, RCAN2, FERMT2, CHST3, GPR157, SEPTIN9, RBMS3, DTNA, SPARC, ANK2, SPARCL1, DMP1, UACA, PLEKHA6, ARHGEF7, FYN, TMEM217, FSIP1, A2M, KIF16B, ZNF704, CRB1, EGFR, PLSCR4, NEBL, VAV2, SERPINA3, MXRA7, ABTB2, COL6A6, GYPC, ANGPTL1, ARNT2, ZNF664, COL26A1, FMO2, MCC, MYO10, MAN1C1, COL13A1, FAP, RAB3IL1, ARHGAP26, CMKLR1, THBS2, MITF, DYNC2LI1, MGME1, LHFPL2, TMTC1, PIEZO2, NTNG1, OTOF, TBX19, MFSD1, CTDP1, KLHL29, SACS, CACNA1C, CPQ, SH3PXD2B, JAM3, CACNB2, FOXN2, ARHGAP20, PHACTR3, SNTB1, P2RY12, SGCD, KIF26B, RERG, STIM1, RMI2, SMIM3, REEP1, CAP2, MAP3K4, PLXDC2, IGF1, CIB4, ATG7, MLH3, EDNRA, HSP90AA1, CCBE1, TMEM119, ZNF697, ANTXR1, PLA2R1, PRNP, KAZN, STC2, NAV3, CRISPLD2, SLX9, PRKCB, TGM2, GAB1, ETV1, STARD13, BBOX1, INPP5A, ZNF438, SLC51B, KCNH2, AFAP1L2, PRELID2, GABRG3, LAMA2, ANGPT1, ADAM19, BASP1, VPS13D, CBX7, HHLA1, GUCY1A1, EXT1, ITGB5, SLIT2, PLAC9, NKD2, IL1R1, RNF112, STRA8, ACTN2, EIF3E, DPP6, ITGB8, HS3ST3A1, MOXD1, FAM149A, CLIC4, FASLG, ROBO2, KIF6, AGAP1, COL27A1, CHSY1, MUSK, SRP9, NPAS2, DCN, FRMD4B, PIK3C2G, COL23A1, PLD1, TMEM63A, BEST1, ADAM17, DPH5, BMP7, TSPAN9, WNT2, UNC45B, NCAM1, LRRK1, TNFSF18, VGLL3, LPAR1, PXDN, PALD1, PPP1R12B, TRIM9, ARHGAP42, NUB1, GFPT1, AGMO, APBA2, KIAA1614, TRIB1, ARSI, GLI3, TSPAN8, FSTL1, FARSB, MYO18B, SMIM14, MEOX2, ZNF423, MRC2, GPX3, DOCK10, KCNJ8, CYP7B1, COL5A1, GXYLT2, TIPE3, EGFLAM, GRIA1, PRSS23, ABCA8, DERL1, SGIP1, NR2F1, GALNT17, VWA8

Column: mmc5.xlsx-A_D1_Gene_Activity-gene_10
Genes (411): MAP4K4, RBPJ, DST, UACA, MAN1C1, SEC24D, PTGER4, PDLIM3, UGT2B4, CRISPLD2, TACC1, CARMIL1, MATN2, ITGA8, ADAMTS12, COL6A5, DDR2, SLC16A9, PDE3A, CAPZB, NEIL3, FRMD4A, NRP1, ADAMTSL3, PBX1, ABTB2, PRR5, ANK2, C1QTNF7, DCN, VCAN, COL5A1, PRELP, PRKCH, ITGB5, CCDC80, ASAP2, VGLL3, CFAP92, BACH2, TRIM44, CCDC102B, PDZRN3, IFT43, KIF25, SH3PXD2B, PDE4D, FAS, DOCK10, TLN2, NKD2, WBP1L, ANTXR1, KICS2, FAM13C, PRTFDC1, BMERB1, PARD3B, ALG14, ANGPT1, KIF6, AFAP1L2, PCSK1, MEDAG, DLC1, FBN1, ZHX2, RAD51B, SRGAP3, SFMBT2, COL4A1, ABL2, SNCA, CDRT4, GALNT12, PDGFRA, LTBP2, AFF3, CDH11, PTPRR, FMNL2, CELF2, GXYLT2, FSIP1, PLB1, DCHS2, PPP1R15B, CYP7B1, FERMT2, PLEKHA2, FAP, DENND2B, AKAP12, NPAS2, FBLN1, TGFBR2, CHST3, ADAMTS17, WWOX, EFCC1, LRRC17, TRABD2B, CCBE1, MYH10, ADAM9, AKNAD1, TRAF3IP2, SLC1A2, PRSS23, AOC3, KITLG, SEMA5B, ABCA1, ZNF385D, SLC35D4, CREB3L1, SUB1, RFTN1, MCC, THBS2, PPP1R21, BEST1, SMAD3, LAMB1, PID1, SIPA1L2, CTTNBP2, ACTBL2, ADAMTS15, TSPYL6, ZNF438, PLSCR4, CASS4, SPARCL1, ANKRD55, ST8SIA1, BMPER, RNF216, FHL1, SGPP2, DENND2A, SAMD3, TSHZ2, MXRA7, ATP8B4, COL21A1, BICC1, FNBP1, LDLRAD4, PHEX, KIF16B, CDH23, PITRM1, C6, SNX9, ZNF365, GAB2, GUCY1B1, COL14A1, RALGPS1, SYNPO2, FYN, LTBP1, PHGDH, CRYBG3, ELMO1, LPP, EGFR, C7, BACH1, SGIP1, ENPEP, SEMA3D, EXT1, COTL1, ZDHHC14, THBS1, FZD1, INTU, SYNE1, LPAR1, PIP4K2A, TMTC1, IL2RA, CTTNBP2NL, VEGFC, ZNF395, IL6, PPP1R12B, ARNT2, BMP6, ABLIM3, GNA14, DNER, RBMS3, MPDZ, CHST15, DKK3, CACNA1D, SMIM3, ITIH5, BOC, GULP1, DAAM1, IL16, TANC2, MAST2, TIPE3, ADAMTS2, ROR2, CHSY1, IL1R1, ENAH, SGCD, KCNE4, SVIL, TWIST2, PARD3, COL6A6, DSEL, PAMR1, SLC14A2, C1orf21, CRADD, SAMD5, STK10, KCNMB2, PKIG, SPON1, ATG7, SRGAP1, COL15A1, GNA12, PLXDC2, SEMA3C, GAB1, SEPTIN11, ENOX1, RSPO3, TSPAN8, ARHGAP28, SMYD3, FAM184A, GASK1A, DCLK1, RTN4, SPSB4, DPYSL3, NAV3, FTH1, ASAP1, IQGAP2, SBF2, SRP9, MYT1L, CDK14, GREB1, KIAA2012, KAZN, VPS13D, MITF, ANXA6, EBF1, SH3D19, XXYLT1, THRB, GALNT17, LRRC7, KLHL29, PXK, CLIP1, GPX3, KRR1, FGFR1, THADA, BCL2, ARHGAP26, AFAP1, BRD4, SLIT2, NTNG1, HIVEP3, BMPR2, PLOD2, ARHGAP12, ESR1, SETBP1, EPYC, THY1, LAMA2, RGL1, SVEP1, LDB2, KCTD12, KIAA0040, TNFSF18, COL6A3, NDUFS2, CLMP, SORBS2, BBOX1, NID1, PSD3, PALM2AKAP2, SPARC, EMILIN2, MAP4, EXOC3L4, LAMA4, TRAPPC9, IDO2, PLD1, ADAM17, CALD1, TBC1D2B, TPST1, IGDCC4, CORO2B, BASP1, MFSD1, RAB3IL1, CLEC16A, SSPN, SLX4IP, TMEM217, GLI3, PPFIA4, RASGEF1B, SLC8A1, NUAK1, FN1, GAS7, COLEC12, IL15RA, ADAM12, ITSN1, LRRK1, TIAM1, TCEA3, EGLN3, CUBN, ITGB1, LDLRAD3, HMCN1, CAB39L, ANO6, MUSK, ABLIM2, RORA, RBM43, TNIP1, RBFOX2, CBLB, FBLN5, TFPI, CDC6, MAP3K4, LHFPL2, MTHFD1L, DDC, GLI2, SORL1, ELL, PNMA8A, TNIK, CACNA1C, WDR27, LAMB4, PLXNA2, SDK1, KIF26B, COL5A2, ABI3BP, FBXL7, PIEZO2, ABCA8, BNC2, CACNB2, DISP1, EPB41L2, DTNA, ADGRD1, PALLD, NAV1, DMP1, ZNF704, PAPPA, PDE4B, PRKG1, RYR2, FSTL1, SH3BP4, PLEKHA6, CSGALNACT1, MOXD1, C11orf96, FBLN2, ELN, AKAP6, DSE, CPA5, DAPK1, GLIPR2, PKP4, MYRFL, ADAMTS8, PXDN, MTREX, MYO18B, SERGEF, RIN3

Column: mmc5.xlsx-A_D1_Gene_Activity-gene_11
Genes (348): CAP2, SEC24D, CPQ, ANTXR2, COL14A1, FBXL7, SMG6, FBN1, OGFRL1, KAZN, FREM1, SPSB1, PDE4D, ZCCHC24, DGKB, P4HA2, CD44, FOXC1, MYO18B, AKAP6, TSEN2, AGBL2, SGIP1, STK35, VCAN, ANGPTL1, SLC30A7, THOC1, NANOGP8, SMIM3, SH3D19, AUTS2, PKP4, ZNF532, CDC7, PLD1, CACNB2, APBA2, CDRT4, PRDM6, ZNF697, NCKAP5, NKAIN2, GPATCH2, NTNG1, ADAMTS16, FHL1, FGF1, DIAPH3, PKD1L2, TMEM119, HMGCLL1, PLPPR4, NEIL3, VGLL3, DSPP, STK10, LUM, RIN3, MTREX, ENAH, OSTF1, TBX5, ELN, TACC1, ABLIM3, PAPPA, TRIM9, NFIA, DTX4, SLC2A5, ROBO1, SLC14A2, GFPT1, TET1, TNFRSF8, ANKRD55, TBX19, VPS13D, FERMT2, PRTFDC1, TGFBR3, ITGB5, PRKCB, TBX4, SPON1, RNF217, KLHL41, MFAP4, SORL1, LAMA2, FXYD2, SYNPO2, MBNL2, FAM110B, BASP1, CCNL1, FZD1, TTC28, MINDY3, ST7, ARHGAP15, ZNF423, TENM2, GPC3, SHISA2, PLPP1, APH1B, DERL1, SLC1A5, GALNT14, MOXD1, ATP6V1B2, KIFBP, RSPO2, HSD17B2, ADGRA3, AREL1, TIPE3, LAMA4, SEM1, PLAC9, HOXA3, PREX2, SPARCL1, CHD9, SAMD5, SMPDL3A, BDKRB1, CACNA1C, ADAMTS15, SUB1, UNC5C, RASSF2, CACNA1E, DTNA, COL5A1, DPP10, SACS, HOXB3, TLE1, IGF1, PLXDC2, GAS7, PMP22, TNFRSF19, DENND2A, SFMBT2, ATP8B4, MYLK, KCNMB2, CACNA2D1, DMP1, MTHFD1L, NID1, LARP6, SLX9, SDK1, LCLAT1, MEIS1, KIAA0040, FUCA2, ELMO1, SNX15, ARHGAP21, SLC44A1, MAMDC2, PHACTR3, KCNE4, TRHR, SERPINA3, TNRC6A, TNRC6B, PRKN, FAM184A, AKNAD1, TBATA, SIRAL2, ADGRL2, CCDC69, S1PR2, DHRS3, HEG1, IL16, RBM27, TSHZ2, SKAP2, GLI2, LDB2, TMEM254, MUSK, GRIK4, ANTXR1, COL6A3, HECTD4, ERCC6L2, FAM13C, TMEM138, VEGFC, CCBE1, QTMAN, CHST15, CLEC16A, IFNK, MSR1, GRAMD1B, DKK3, SRGAP3, PIEZO2, IFT43, TDO2, SNX29, GRAMD2B, BBOX1, FGF12, BBS9, BMP5, PALM2AKAP2, C7, GNAS, INPP4B, ADAMTS17, KIF6, COL13A1, DCN, THADA, ZHX2, RANBP3L, ADAMTS2, TMEM131L, EXOC3L4, TPCN1, ESR1, JUN, GPC6, LRMDA, LAMB1, VSTM4, C6, PDGFRB, TTC3, GPX3, UGT2B4, C1QTNF7, SGCD, GPD2, WWOX, ADAM22, MALRD1, EPYC, ITIH5, CRIM1, PDE3A, LPL, CNOT2, SLC1A3, FBLN1, CFAP92, EDNRA, PDZRN3, CRTC3, TCF4, FHIT, HILPDA, CRISPLD2, PALLD, BCAS3, LPAR1, JADE2, PIK3C2G, KCNH2, SLIT2, ZEB2, ANXA6, ARSI, HTRA3, LDLRAD3, FOXN2, SNX9, ITGB8, ZNF300, NKD2, NAV3, AKIRIN2, MAP4K4, MIPEP, SLC12A7, TSPAN8, DOCK10, USP47, ANGPT1, KIF13A, DOK6, HGF, PPP1R21, TBC1D31, ITGA8, CAPZB, MATN2, PLEKHH2, TRANK1, CNIH1, FRMD4A, ADAMTS8, SLC18A1, GABRG3, FGFR4, SH3BP4, NEB, MTSS1, NUAK1, PCDH15, SPARC, TNIK, SLC9A6, MAP7D3, GASK1A, CLMP, ARNT2, PALD1, ITPR2, ETV1, ADRA1A, ARHGAP28, SIN3A, MYH10, IPO8, GXYLT2, FOXQ1, BNC2, GUCY1B1, ADGRA2, FAT3, SLC16A9, FOXF2, TRIM47, TNIP1, AXIN2, KIF26B, RBM43, FGF2, CTNNA2, ADGRB3, EPB41L3, PTCH1, SH3PXD2B, ITGA1, BACH2

Column: mmc5.xlsx-A_D1_Gene_Activity-gene_12
Genes (466): FHL2, ANGPT1, HELZ, TNIK, CFAP92, DYNC2LI1, CCDC80, MGME1, CRISPLD2, IL1R1, NEB, ELN, ZNF217, BACH2, KIAA0040, ADAM9, BEST1, ARHGAP15, BCAS3, FAS, ACTBL2, THADA, SMAD3, ELMO1, TRPC6, DPYS, CHN1, ADAMTS9, HSPB1, SLIT2, COL6A3, EEPD1, COL23A1, COL6A5, ARNT2, STXBP6, AKNAD1, ERCC6L2, ZHX2, TEKT3, MEIS1, ADAMTS14, SPSB4, CASS4, PALM2AKAP2, ANXA6, LAMB1, ITGB5, ARHGEF7, COLEC12, FANCC, MYO3B, SLC12A7, EGFR, SRP9, IGF1, CSTPP1, SFMBT2, JAM3, RIN3, MEDAG, FBN1, CMKLR1, PBX1, RAB3IL1, SULT1C4, ITGA9, EXOC2, PRF1, SLC51B, SDK1, GAB1, DISP1, FOXQ1, MTHFD1L, DST, MAPKAP1, PFKFB3, KCNB1, MAP4K4, STX7, GLI3, FAM13C, CPA5, CRTC3, ANKRD55, ITSN1, CPQ, AOC3, ARMC2, SARDH, KITLG, NFIC, ZNF300, TNFRSF19, HMCN1, GFRA2, CACNA1D, ACOT7, PLPPR4, PLD1, TSPAN8, ZNF438, KCNE4, TLE1, CUBN, AREL1, ABL1, BNC2, BBOX1, MYO1B, ADAMTS15, TMEM119, GAS7, DOCK6, COL15A1, PAPPA, SLC16A9, GASK1A, ZFAND3, ABLIM2, GPX3, CDRT4, ETV1, LCLAT1, LTBP2, EXOC3L4, RPTOR, BBS9, LPL, TAB1, SH3BP4, SH3D19, ASAP1, ARHGAP42, C7, IGFBP5, KLHL29, C1orf21, MYLK, COTL1, SAMD5, ACSL3, C6, DSE, TTC28, SMIM3, RBM43, MLF2, KCTD12, FBXL7, SEPTIN11, UVRAG, SNTB1, LBH, SNAI2, ABLIM3, CHSY1, PIEZO2, LHFPL6, TSPYL6, RAPGEF1, SSH1, ANGPTL1, PCSK5, GLI2, PALD1, FGF2, PLEKHA2, VGLL3, KCNJ8, ADAMTS12, MTSS1, FHAD1, STK10, KIF6, NUAK1, GFOD1, TMEM212, ZNF385D, PSD3, ADAMTS17, FOS, SUN1, ATP8B4, COL21A1, CCDC69, OSBPL6, TM2D2, SGCD, LRMDA, DOCK10, RBMS1, PRNP, MFSD1, TBX5, FNBP1, WDPCP, PPFIA4, GALNT17, COL4A1, FAM171A1, ST8SIA1, ARSI, KAZN, ROBO1, INPP5A, FGF1, MATN2, MICAL3, GUCY1B1, C11orf96, TNS3, MTREX, MYT1L, NKD2, RGS1, CACHD1, PRKG1, AFF3, TNIP1, GNA12, CHST15, RALGPS1, MOXD1, VMP1, DTNA, HTRA3, USP47, KIF16B, GJA5, ZFHX3, THRB, KIF26B, MIPEP, PALLD, EDNRA, PLXNA4, COL6A6, NHLRC3, RYR2, A2M, NKD1, CCDC42, SRGAP3, PLEKHO2, GRIK4, KIF25, SH3PXD2B, ADAMTSL4, SPON1, TXLNB, SEMA3C, FRMD4A, DENND2A, BOC, WNT5B, FAM163B, NSMCE1, ENPEP, YAP1, KCNS2, WDR27, PDE3A, CMIP, ARHGAP28, BMPER, SLX9, ZNF423, PLXDC2, SYTL3, CALD1, ADARB1, EPHX1, LDLRAD3, AGTR1, LNX1, UBASH3B, SEPTIN9, SPARCL1, SPATA6, VWA8, VEGFC, ITGA8, ANTXR1, CFAP61, TTLL5, SCARA5, ITIH5, EXT1, NRP2, ATP6V1B2, MMD, LAMB4, AFAP1L2, ATP6V1E2, KANK1, INTU, DDR2, JDP2, LIMS1, PRR5, CYGB, LPP, GNA13, AFAP1, CHST3, C1QTNF7, LRRK1, FRMD4B, SPIN1, CDH23, IL16, CLEC16A, KCNK3, CCBE1, IFT43, MYH10, GXYLT2, PRDM6, PDZRN3, MITF, RAP1GAP2, PLEKHH2, SORBS2, RBMS3, HMGCLL1, HDAC4, UACA, RAB3C, SULT1B1, NPAS2, CORO1C, DPYSL3, ADAMTS2, COL4A2, ST3GAL1, RASL12, PHACTR3, SLC8A1, COMMD1, KCNMA1, BICC1, HEG1, PRKCE, ALDH1A3, PMP22, ARHGAP26, GYG1, PDLIM3, EZR, SGIP1, LDB2, RNF150, CSRNP3, TBX3, FHL1, NID1, ETV6, LAMA4, ENAH, THSD4, SERPINA3, PLEKHG1, RASGEF1B, FOXO3, PARP16, NCAM1, RASSF2, SPC24, RND3, ROBO2, MAML2, TMEM63A, SVEP1, CACNA1C, MOCS1, COL13A1, MLH3, CAP2, BMP5, COL14A1, PLAC9, ROR2, LAMA2, SUB1, LASP1, CAPZB, TACC1, CHRNA1, EPB41L2, CEP350, VCAN, SEC24D, PRTFDC1, PCDH15, SMARCA2, MAMDC2, ADAM19, MAST2, CLMN, TENM4, CEP41, SEL1L2, FBLN1, CLIP2, PDGFRB, ARHGAP6, DKK3, FAM149A, ABTB2, IRS1, THBS2, EFCC1, CLMP, LITAF, BMPR2, DMP1, MAP3K4, NPFFR1, XXYLT1, PRSS23, COL6A1, LMCD1, GUCY1A1, FAT3, PARD3, CERS3, EFCAB12, UNC13C, ADGRD1, CRADD, SLC2A5, SNX19, FARSB, KCNMB2, PDE4D, LAMA1, MMP14, PLB1, CCDC102B, ZEB1, COL27A1, CACNB2, COL5A1, TSPAN9, SLC18A1, ESF1, LTBP1, FZD1, FHIT, SRGAP1, GNG8, PDGFRA, FN1, ADAMTS8, FAM110B, TBC1D2B, VWA5B1, MOGAT1, DIP2C, SLC39A10, ABL2, AIG1, HSPA1A, PID1

Column: mmc5.xlsx-A_D1_Gene_Activity-gene_13
Genes (365): SEPTIN11, CCDC91, NXN, C11orf96, MAP4, DKK3, PCSK5, FBXL7, SLX9, SMIM3, PRKG1, SACS, ARHGAP24, SYNPO, HOXB3, TRIM47, LHFPL2, HTRA1, HDAC4, ERCC6L2, GAS7, CHST3, COL12A1, CDRT4, TNIK, PPFIA4, PDE3A, CLIC4, JDP2, DOCK10, COL6A3, THY1, AFF3, SIK3, GADD45A, CRTC3, RAB3IL1, LTBP2, BCL2, NHLRC3, CRISPLD2, SRGAP3, FAT3, RASA3, COL21A1, PAG1, SCARB2, NKD1, KDM4C, MYO3B, LAMB4, AFAP1L2, FBN1, PDGFRA, TENM4, CMIP, ECE1, GRB10, KCNB1, DNM3, ADAMTS15, MYOCD, GUCY1B1, ANTXR1, RPTOR, FHL2, CORO1C, ADRA1D, BCAS3, COL23A1, UBASH3B, CSNK2A3, FOS, RBMS1, MGLL, COMMD1, FGF1, RBPJ, ELN, MAMDC2, MFSD1, PALD1, GFPT1, LMCD1, VMP1, TNFRSF19, DIP2C, TTC28, TBX5, BRD4, RASL12, LRMDA, PXDNL, CHSY1, PDE4D, TTLL5, ROR2, ATG7, SPARCL1, COL15A1, SLC25A26, HS3ST3A1, FAM163B, LNX1, ARHGAP28, ADAMTS1, GPX3, PDZRN3, FNBP1, CENPP, CCBE1, CSTPP1, SFMBT2, FBXO32, PBX1, KAZN, PLXDC2, COL4A1, IL1R1, LAMA2, GNA12, IRS1, AEBP2, SORBS2, SYNPO2, FJX1, WBP1L, ROR1, MYLK, NFIB, ITIH5, DENND2A, CACNB2, RAPGEF1, THBS2, ADAMTS10, PDLIM3, H4C5, LPP, PLXNA4, ABLIM2, PRELP, ADARB1, ZFHX3, IGFBP5, ROBO2, ZNF704, SLC23A2, GLI2, IL17B, VAC14, ITPK1, SCGB1A1, CPQ, FILIP1L, MAPKAP1, PALM2AKAP2, PALLD, DPYSL3, STK38L, MYO9B, BACH2, THRB, MYH10, MTHFD1L, PPP1R12B, MAP4K4, BBS9, COTL1, CHRNA1, CACNA1C, AGAP1, ADAM9, WDR27, TMEM94, LTBP1, THSD4, PIEZO2, MICAL3, GGACT, MCC, NEB, GASK1A, HIPK2, ZEB1, MXRA7, FRMD6, MAML2, TSPAN18, FSIP1, VSNL1, TCAF1, ZHX2, ABLIM3, LASP1, COL5A2, ZNF438, CPED1, FANCC, GNAO1, COL4A2, SPARC, SIPA1L2, SLC47A1, KCNE2, KCNMA1, H1-3, CMKLR1, MYH11, SEMA3C, ARSB, LRCH1, PRDM6, LDLRAD3, SETBP1, XXYLT1, EPB41L2, DST, ZNF423, ITGA8, TACC1, ARHGAP42, UACA, AXIN2, CALD1, KLHL38, GADD45B, IFT43, KIF6, ABL1, MAPK1, PDE7B, ATF7IP, FAT1, GUCY1A1, ANO6, TBX3, GALNT17, TCF4, ABCC1, TRAPPC9, ACTA2, AFAP1L1, TLN2, KLF2, SAMD5, BMPER, ITGA1, TNIP1, LDB3, SVIL, HJV, MATN2, GFOD1, KIF26B, USP10, SH3PXD2B, MEDAG, CHIT1, FOXQ1, SEMA6A, EFCAB11, PARVB, TRAK1, MYT1L, CMBL, NID1, PTK7, PLEKHA2, MTREX, ZNF385D, ANKRD10, TSPAN8, PLCB1, KCNE4, UNC13C, CRIM1, PKIG, DISP1, ETV6, VGLL4, DMP1, ATP2B4, SMAD3, MOXD1, EXOC2, NPVF, DTNA, TACC2, ACTBL2, MIPEP, LDLRAD4, KANK1, RAD51B, LBH, TBXAS1, TRABD2B, TGFBI, ENAH, ADAM19, CAB39L, RNF150, CCDC69, CRADD, DLGAP1, LCLAT1, ARHGEF37, FNDC3B, ITGB5, INTU, CASS4, RBPMS, CUBN, COL5A1, CHN1, TNRC6C, SH3PXD2A, RAB38, EXT1, PITPNB, VGLL3, ANXA6, CLEC16A, ABTB2, AFAP1, IGFBP7, CLMN, CEP112, RBMS3, WFDC1, C1QTNF7, ITGA9, SLC4A4, TLE1, INPP5A, JAM3, NTN1, CCDC171, NRCAM, TSPAN9, PLB1, SPON1, LRRC28, ITSN1, ALG14, GLI3, PLEKHG1, BNC2, PARP16, COL26A1, RCC1L, UVRAG, HLF, PAMR1, ATRNL1, QTMAN, ZFAND3, NSMCE1, NFIC, SNX19, RASSF2, ARHGEF7, CAMKK2, VWA8, FAM13C
